Source: Rummagene, which extracts columns of genes from supplementary tables. Genes are given as human symbols even where the study used another organism, and not in the table's order.

Genes (378): ABCC4, ABCD3, ACER3, ADAMTS20, ADARB1, AGGF1, AGPAT5, AKAP7, AMD1, ANKRA2, ANKRD28, ANO2, AP1G1, APC, ARFGAP3, ARFGEF1, ARHGAP29, ARHGAP6, ARHGEF12, ARIH1, ARL15, ARL8B, ASAP1, ASAP2, ASH2L, ASPH, ATF7IP, ATG5, ATM, ATP2C1, ATP5F1B, ATP6V0D2, ATP6V1C1, ATP8A1, ATP8B1, ATP9B, ATRX, BARD1, BAZ1A, BBX, BPTF, BTAF1, C12orf75, CALCOCO2, CALR, CASP3, CATSPERB, CCDC126, CCDC146, CCDC180, CCDC25, CCDC30, CCDC62, CCDC7, CCNT1, CCNYL1, CD55, CDC25C, CDC42BPA, CDKL3, CELF2, CEP135, CEP162, CEP170, CEP290, CEP350, CEP57L1, CEP63, CEP70, CERS6, CHCHD3, CIBAR1, CKAP5, CLEC12A, CLNS1A, CNOT4, CNTLN, COMMD7, COP1, CPSF6, CRACD, CSE1L, CSPP1, CTR9, CUL1, DAAM1, DEK, DENND2C, DENND4C, DEPDC5, DHTKD1, DNAAF9, DNM3, DOCK11, DOCK2, DRAM1, E2F3, EFCAB13, EGF, EIF4G3, ELMO1, EMC2, EMC3, EPB41, EPS15L1, EXOC2, EYA3, F13A1, FAM149B1, FANCI, FARSB, FBXO22, FBXW8, FGD4, FIP1L1, FNDC3A, FOCAD, FSD1L, FTO, FUT8, G3BP2, GAN, GAPVD1, GGNBP2, GLB1, GMPS, GNB1, GNE, GPATCH8, GPHRB, GPR65, GRB10, GSS, GTF2H1, GTF2H2, GTF2H2C_2, GTF2I, HADHB, HEATR5A, HIPK2, HMGCR, HNRNPA3, IFT54, IFT80, IPO8, IQGAP2, ITCH, ITGAX, KALRN, KCTD5, KDM2A, KDM4B, KIF13B, KIF2A, KLHDC4, LAMC1, LARS1, LCOR, LENG8, LHFPL6, LIMK1, LIN9, LRRFIP1, LRRFIP2, MACF1, MAML3, MAP2K1, MAP2K4, MAP3K5, MAP3K7CL, MAP7, MARK3, MAST4, MCCC1, MCTP1, MCU, MED13, MED13L, MED27, MEF2C, MICU1, MINDY2, MOB1B, MORN2, MPP7, MRPS6, MSRB3, MTIF2, MTO1, MVB12B, MYCBP2, MYO9A, MYO9B, MYOM1, NAPA, NAPG, NBAS, NBEAL1, NCAPD3, NCOA1, NCOR1, NDE1, NDST3, NEMF, NFAT5, NFATC2, NHERF1, NHLRC2, NOD1, NUCLEOLIN, NUDT3, NUP214, OFD1, OGA, OPHN1, OXCT1, PAN3, PARD3, PCBP2, PCCA, PCF11, PDS5A, PDS5B, PGM2, PHF20, PI4K2B, PICALM, PIGN, PIK3C3, PITPNM2, PKHD1L1, PLCB1, PLCB4, PLEKHA2, PNN, POLR3G, POT1, PPID, PPIL4, PPP1R21, PPP2R5A, PRKCA, PRKCB, PRKDC, PRKRIP1, PRMT3, PSMD14, PSTPIP2, PTK2, PTPRA, PUM2, R3HDM2, RAB2A, RAB3GAP2, RABGEF1, RALBP1, RAP1A, RBBP8, RBM28, RBM33, REL, REPS2, REV1, REXO4, RFC2, RFX7, RGS18, RINT1, RNF10, RNF121, RUFY2, SAE1, SAMD4A, SANBR, SCCPDH, SCLT1, SCN11A, SEC24B, SENP2, SENP6, SETX, SH3RF1, SHOC2, SHPRH, SLC30A5, SLC33A1, SLC40A1, SLC71A1, SLX4IP, SMARCA2, SMARCC1, SMC3, SPACDR, SPAG6, SPART, SPAST, SPIDR, SPTB, SRBD1, STAT3, STRN, STX8, STXBP5, SUPT20H, SYCP3, SYNRG, TANC1, TAPT1, TARBP1, TARS3, TBC1D23, TBCD, TCF12, TEX9, TFCP2, TLK2, TMCC1, TMEM181, TOP1, TOP2A, TOPBP1, TP53BP1, TPM1, TPST1, TRA2B, TRIO, TRPC6, TRPM7, TSPAN15, TTC27, TTC39B, TUBGCP3, TVP23C-CDRT4, UBA2, UBAP1, UBASH3B, UBE2G1, UBE2J1, UBQLN1, UGGT2, UIMC1, USP22, USP25, USP30, USP34, USP47, USP53, USP8, UTRN, UVRAG, VBP1, VMP1, VPS13B, VPS33A, VPS37A, VPS52, VRK2, VTI1A, WARS1, WASHC2C, WDFY1, WDR26, XPO1, XPO4, XRN1, YAF2, YWHAZ, ZDHHC17, ZFP64, ZFX, ZFY, ZMYM6, ZMYND8, ZNF586, ZNF644, ZNF84, ZSCAN5A, ZZEF1
Column: Supplementary_Data2.xlsx-supplementary_table_2-Unnamed_34
Caption: P<0.05 were identified (Fig. 2C), including 620 upregulated (Table SI) and 440 downregulated ones (**Table SII**)  Supporting Data

Genes (10): ANKRD26, ATG5, EYA3, MTMR6, OGA, PRPF40A, REPS2, SMC5, SPART, TBCE
Column: ol-20-03-2199.nxml--Gene_name
Caption: SII. The top 5 up- and downregulated circRNAs in patients with are listed in **Table IV**  The top 5 up- and downregulated circRNAs in patients with gastric cancerANKRD26PRPF40ATBCESMC5MTMR6ATG5REPS2SPG20EYA3MGEA5

Genes (499): ABCA5, ABCC1, ABCD3, ACADM, ACOX1, ACTN1, ACVR1, AFF2, AGFG1, AGO1, AGTPBP1, ANAPC5, ANK1, ANKHD1, ANKRD13A, ANKRD26, ANKRD28, ANO10, AP2B1, APLF, AQR, ARCN1, ARF3, ARHGAP10, ARHGAP15, ARHGAP21, ARHGAP26, ARHGAP32, ARHGEF28, ARID1B, ARIH1, ARMC8, ARPC2, ARPC4, ASAP1, ASAP2, ATG4C, ATP8B4, ATXN2, BCAS3, BDP1, BIN2, BIRC6, BMAL2, BNIP2, BRWD1, BUB1B, BUB3, CALCOCO2, CAMSAP1, CAPN7, CCDC18, CCDC25, CCDC6, CCDC7, CCDC9, CCNJL, CCNT2, CCPG1, CCZ1B, CD226, CD2AP, CD99, CDC16, CDC42BPB, CDCA7, CDK14, CDK17, CDV3, CDYL, CEP290, CFAP54, CHD9, CHEK2, CKAP5, CLK1, CMC1, CNOT8, CNOT9, CNST, CNTLN, COA5, COMMD7, CRAMP1, CRPPA, CSE1L, CSNK1G1, CSPP1, DDB1, DDX19B, DDX42, DDX6, DENND4C, DGKG, DGUOK, DHRSX, DICER1, DIP2B, DNAH14, DNAJB14, DNM3, DNMT1, DOCK1, DOK6, DONSON, DPH6, DPYD, DTNB, DYNC1H1, DYNLT1, DYRK1A, E2F3, EED, EEFSEC, EFCAB11, EFCAB7, EIF3A, EIF4G2, EIF4G3, ELMO1, EPRS1, EPS15, EPSTI1, ERICH1, ERN1, EVA1C, F13A1, FAM110A, FAM13B, FAM177A1, FAM193A, FAM228B, FAM234A, FBXO11, FBXO42, FBXO7, FER, FIP1L1, FIRRM, FLACC1, FLNA, FOXN2, FRMD4B, FRYL, FUBP1, FUT8, GABPB1, GEMIN2, GIGYF1, GIGYF2, GINS1, GMCL1, GMPS, GNB1, GPATCH2L, GPATCH8, GPHRB, GPR107, GSAP, GSPT1, GTF2A1L, GTF2B, GTF3C3, HADHB, HDAC9, HERC1, HERC4, HIPK2, HIPK3, HLA-E, HLA-G, HSPA4, IDE, IFT46, IFT88, IL16, IL6ST, ILRUN, IMMP2L, IMMT, INPP5D, IPCEF1, IPO8, IRAG2, IRAK3, ITCH, ITGA6, ITPR2, ITPR3, JAK2, JMJD1C, KALRN, KDM5D, KMT2C, KNL1, KNTC1, KPNA1, LARP4, LATS1, LCP2, LPGAT1, LRBA, LRRFIP1, LRRFIP2, LSM14A, LTBP1, LUC7L, LYST, MACF1, MAN1A2, MAN2A1, MANBA, MAP2K5, MAP3K5, MAP3K7, MAP4K1, MAPK14, MAPK8, MAST4, MBD2, MBNL1, MCCC1, MED24, MEF2C, METAP1, METTL3, MGA, MIB1, MIX23, MLH1, MMRN1, MPP1, MPP3, MRPL3, MTA3, MTHFD2L, MTIF2, MTM1, MTMR6, MTR, MYBL2, MYCBP2, MYH9, MYL9, MYOM1, NAALADL2, NADK2, NBAS, NCOR1, NDUFAF6, NDUFB2, NEMF, NFATC1, NFATC3, NFYB, NID2, NPLOC4, NPTN, NR2C2, NRAP, NRIP1, NUDT3, NUP205, NUSAP1, ODR4, OGA, OPHN1, PAK1, PAK1IP1, PAPSS1, PARL, PARN, PBLD, PBRM1, PBX1, PCCA, PDCL3, PDE5A, PDIA4, PDS5A, PFDN2, PGM2, PHF21A, PHF3, PIAS1, PICALM, PIGN, PIK3C2A, PIK3C3, PIK3CB, PLA2G12A, PLCB4, PLEKHA5, PLEKHM3, PLXDC2, PLXNC1, PMS2, POC1B, POLQ, POLR3A, POLR3C, POU2F1, PPA2, PPIG, PPP1R21, PPP3CB, PPP6R3, PRC1, PRIM2, PRKACB, PRKAR1B, PRKCA, PRKCQ, PRKG1, PRLR, PROSER2, PRPF4, PRPF40A, PRPS2, PRRC2C, PRUNE1, PSTPIP2, PTBP3, PTK2, PTP4A2, PTPN4, PTPRM, PUM2, R3HDM1, RAB6A, RABGAP1, RABGAP1L, RAD50, RB1CC1, RBM26, RCOR1, RERE, RFC1, RGS6, RHOBTB3, RMC1, RMND5A, RNF145, RNF149, RNF180, RNF8, ROCK1, ROCK2, RPRD2, RSBN1L, RSPRY1, RSU1, RUFY2, RWDD3, RWDD4, RXYLT1, SAMD4A, SBDS, SCAI, SCAMP1, SCAP, SCFD1, SCLT1, SEC23B, SEC24B, SEC31A, SEC63, SECISBP2L, SEMA3C, SEMA4D, SENP2, SENP6, SETD2, SGMS1, SH3BGRL, SH3BGRL2, SIL1, SKAP2, SLC25A32, SMARCA2, SMC4, SMC5, SMG1, SMU1, SNX14, SNX29, SNX4, SOD2, SPAG1, SPATA6, SPATS2L, SPG11, SPG21, SPPL2A, SSBP2, SSH2, STAG1, STAT3, STK24, STK3, STK38L, STK4, STRN3, STXBP4, SUGT1, SUPT16H, SUSD1, SUZ12, SWT1, TACC1, TAGLN2, TAOK1, TASOR, TBC1D14, TBC1D31, TBCE, TBCK, TC2N, TCF12, TCHP, TDRD9, TET2, TGFB1, THBS1, THOC2, TLK1, TM2D1, TM9SF3, TMEM164, TMEM232, TMEM62, TMPO, TNIK, TOP1, TRAFD1, TRAPPC11, TRIM16, TRIM37, TRIP12, TRIQK, TRPC6, TRPM7, TSLIG1, TTBK2, TTC17, TTC27, TTLL5, TUT4, TVP23B, TXLNA, TYW1B, UBE2J1, UBE3A, UBN2, UBR2, UBXN7, UCK2, UGGT2, ULK4, USP31, USP32, USP34, USP37, USP47, USP48, VNN1, VPS35, VPS35L, VPS36, VPS8, VRK1, VRK2, VWA8, VXN, WBP4, WDR43, WDR44, WSB1, WWC3, XRCC5, XYLT1, ZBTB11, ZBTB20, ZBTB49, ZDHHC17, ZDHHC20, ZFAND6, ZMYM2, ZMYM5, ZMYND8, ZNF276, ZNF292, ZNF398, ZNF410, ZNF425, ZNF605, ZNF626, ZRANB1, ZRANB3
Column: Supplementary_Data1.xlsx-supplementary_table_1-Unnamed_34
Caption: significantly DE circRNAs with FC≥2.0 and P<0.05 were identified (Fig. 2C), including 620 upregulated (**Table SI**)  Supporting Data

Paper: PMC7403632
